Gene lists read by software from the paper's tables and supplementary files (Rummagene). Names were converted to human gene symbols, whatever the organism studied; row order is not kept.

Genes (13): ABCB1, CES1, CYP2B6, CYP2C18, CYP2C8, CYP2C9, CYP3A4, CYP3A5, ITGB3, P2RY1, P2RY12, PON1, UCP2
Column: jcn-21-514-s004.pdf-0-Unnamed_0

Paper: PMC12569420
